Paper: PMC12379361
Gene lists read by software from the paper's tables and supplementary files (Rummagene). Names were converted to human gene symbols, whatever the organism studied; row order is not kept.

Column: 40164_2025_701_MOESM1_ESM.xlsx-Sheet1-IL12_regulon
Genes (16): CCR1 FOXP4 FUT7 GADD45B GZMK IFNG IL12RB2 IL18RAP JUN MAP3K8 METRNL NARF P2RX5 P4HA2 TBX21 TUBB3
